Paper: PMC8356384
Source: Rummagene, which extracts columns of genes from supplementary tables. Genes are given as human symbols even where the study used another organism, and not in the table's order.

Column: 12964_2021_716_MOESM2_ESM.docx-0-Targeted_gene; 12964_2021_716_MOESM2_ESM.docx-1-Targeted_gene
Caption: Several plasmids, including pC0078 RESCUE (#**1**)  Additional file 1.Table S1. Guide sequences used for endogenous gene editing. Table S2. Primers used in this study. Table S3. Q-PCR primers used in this study.Table S3. Q-PCR primers used in this study. Table S4. RNA base editor expression vectors
Genes (13): NF2 CTNNB1 APC NFKB1 UBE3A DNAH5 IL2RG NRAS AHI1 BMPR2 SCN9A DMD TARDBP

Column: 12964_2021_716_MOESM2_ESM.docx-2-Detected_gene
Genes (7): TP53 GADD45A MYC TRAF2 MAPK8 NFKB1 TRAF1
